Paper: PMC4760409
Source: Rummagene, which extracts columns of genes from supplementary tables. Genes are given as human symbols even where the study used another organism, and not in the table's order.

Column: PHY2-4-e12671.nxml--Gene
Caption: found to be altered included JAK‐STAT, p53, JNK, NFkB, Akt, and MAPK pathways (Table **1**)  Annotated list of genes upregulated in TKA with tourniquetCell stess‐‐MAPKFOSL2CEBPDCYR61GADD45BGPR4MAP3K8DUSP5Cell stress‐‐JNKPIM1CXCL2CCL2CXCL1Cell stress‐‐JAK‐STATCISHSOCS3Cell stress‐‐NFkBBCL3FRMD8MT1ANFKBIZHES1GPR56TNFRSF1APTX3Cell stress‐‐AktNEDD9NFIL3RGS16Cell stress‐‐p53KDM6BPLK3CDKN1ASIPA1L1Cell cycleETS2MYCCholesterol regulationCH25HLDLRComplement and coagulationHBBSERPINE1Early response genesAPOLD1ZFP36L1Glucose regulationSLC2A3PFKFB3Hypoxia/Oxidative stress inducibleMAFFMT1XMT2AMAT2ARASD1PDE4BTIPARPCHAC1Immune cell regulationEGR3ZC3H12AMMP19CD83SERPINB9Wnt signalingCSRNP1GJA1
Genes (53): ADGRG1 HES1 DUSP5 CCN1 CH25H CXCL2 MAFF RASD1 MYC CDKN1A KDM6B PFKFB3 PDE4B CXCL1 PLK3 MT2A ZFP36L1 SLC2A3 MMP19 RGS16 BCL3 SOCS3 LDLR HBB PTX3 ZC3H12A NFKBIZ FRMD8 ETS2 MAP3K8 CCL2 CSRNP1 FOSL2 MAT2A NFIL3 MT1A CISH CD83 TNFRSF1A CEBPD TIPARP CHAC1 APOLD1 GPR4 GJA1 SERPINB9 PIM1 EGR3 GADD45B SERPINE1 MT1X SIPA1L1 NEDD9

Column: PHY2-4-e12671-s001.xlsx-Sig_DE_genes-Unnamed_1; PHY2-4-e12671-s001.xlsx-Sig_DE_genes-Unnamed_2
Caption: Table S1. Complete list of genes upregulated in TKA with tourniquet  Click here for additional data file
Genes (72): NFKBIZ MAP3K8 CD83 CH25H NEDD9 FRMD8 HES1 RGS16 KIAA0040 CCL2 PIM1 MT1A SIPA1L1 HEY2 DUSP5 SERPINB9 AARS2 PFKFB3 KCNE4 PPP1R15A KLHL21 ETS2 CXCL2 TNFRSF1A GADD45B RASD1 SERPINE1 PLK3 LDLR ZFP36L1 ADAMTS4 EGR3 FOSL2 MT1X GJA1 SLC2A3 CCN1 MIDEAS PNP CHAC1 FAM171A1 JUNB SOCS3 MMP19 CDKN1A NFIL3 NABP1 PLAUR PTGS2 BCL3 CSRNP1 HBB MEDAG CEMIP2 CISH MYC CEBPD MAT2A APOLD1 GPR4 KDM6B MT2A MAFF ADGRG1 SLC5A3 CDC42EP4 CXCL1 PDE4B TIPARP PTX3 GPRC5A ZC3H12A
